Gene lists read by software from the paper's tables and supplementary files (Rummagene). Names were converted to human gene symbols, whatever the organism studied; row order is not kept.

Genes (11): SLC39A1, SLC39A10, SLC39A11, SLC39A12, SLC39A13, SLC39A14, SLC39A5, SLC39A6, SLC39A7, SLC39A8, SLC39A9
Column: sigtrans201729.nxml--Protein
Caption: embryonically lethal.43 The human SLC39, or ZIP (Zrt-, Irt-like proteins), family comprises 14 members (**Table 2**)  Human ZIP proteinsZIP1ZIP2ZIP3ZIP4ZIP5ZIP6ZIP7ZIP8ZIP9ZIP10ZIP11ZIP12ZIP13ZIP14

Paper: PMC5661630
